Gene lists read by software from the paper's tables and supplementary files (Rummagene). Names were converted to human gene symbols, whatever the organism studied; row order is not kept.

Genes (71): CCL3, CX3CR1, STAT1, MX1, UCP2, NFKBIA, ASCL2, METRNL, SLC7A5, NR4A2, CIRBP, PER1, GZMA, TSC22D3, TPM4, CXCR4, SPN, MT-ATP8, PSME2, CCND3, HLA-DRB5, RBM38, SBDS, SPON2, TYMP, PPP1R15A, CD3D, RIPOR2, IFITM3, DENND2D, CLIC1, LAG3, PRF1, MT2A, DUSP1, SYTL3, KLF6, PSMB9, ACTB, PTPN6, GIMAP4, GIMAP7, PIK3IP1, JUN, CORO1A, ACTG1, IRF7, CSK, H3-3B, RAC2, CCL4L2, TNFAIP3, JUND, FOS, SDCBP, CEMIP2, CISD3, PLEK, CCL4, IFI6, MRPL10, ISG15, S100A11, PIK3R1, VAMP2, GABARAPL1, ACTR3, PCBP2, XBP1, CD3G, FGR
Column: 41392_2025_2300_MOESM2_ESM.xlsx-LAG3-high-DHS_vs_Tolerance

Genes (137): MX1, KLRB1, LAG3, SBDS, JUND, CLK1, IRF1, CCNH, GNAI2, CKS2, DDX17, FMNL1, SERTAD1, KIR3DL1, JUNB, FOSB, HNRNPA1, CLEC2D, DDIT3, TOB1, LFNG, GADD45B, ODC1, CCL4, IGF2R, PMAIP1, RPS29, RNF213, H4C3, CCNL1, MT-CO3, DNAJB1, BTG2, ABI3, MXD4, PTPRCAP, GRK2, NR4A3, TXNIP, CCL4L2, XCL2, PPP6R1, RGS2, RASAL3, TUBB4B, BHLHE40, IER2, HSP90AB1, CSRNP1, CD81, CCL3, TYMP, SIPA1, TNFAIP3, PRF1, SRSF7, UBE2S, RPL26, NR4A2, MT-ND3, RPL22L1, STAT1, XAF1, RHOB, CD69, YPEL5, RPS10, TSC22D3, DUSP1, PCBP2, GZMB, KLF6, UBE2M, YPEL3, SRSF2, ARL4C, KLF13, FLNA, IER5, HSPA1B, TLE4, MX2, TRIM22, FOS, EFHD2, MYH9, GIMAP4, IFNG, ARHGEF1, CXCR4, JUN, KMT2A, PTP4A1, TAP1, ISG15, CSNK1G2, CAPNS1, PKN1, H1-10, ZBTB7A, TENT5C, DNAJA1, IFI6, ISG20, H3-3B, CX3CR1, DDX3X, H2AX, CD74, RPS3A, TUBA1A, ZFP36, PABPN1, AKNA, NFKBIA, FYN, GIMAP7, TMEM259, OASL, RPL38, IFRD1, TUBA1B, AMD1, TLN1, ZFPM1, SH2D2A, CITED2, PPP1R15A, RPS27, SRSF3, NXT1, RPL17, EIF1, GNAS, ABHD17A, IRF7, TNF
Column: 41392_2025_2300_MOESM2_ESM.xlsx-LAG3-high-DHS_vs_healty

Genes (109): AUTS2, XCL1, HLA-DRA, HCST, GRK2, PTPRCAP, MYH9, PIK3IP1, FMNL1, ARHGEF1, MYL12A, HSP90AB1, ACTG1, RPS29, MT-ATP8, BCL3, CCL4, SPON2, HSPA1B, MARCKSL1, DYNLL1, KIR3DL1, CCND3, CD3D, JUND, METRNL, IFNG, ACTB, H4C3, CSNK1G2, TUBA1B, PKN1, RGS2, MXRA7, OASL, SERTAD1, CD69, FOS, RNF166, IFITM3, TGFB1, ETS1, THEMIS2, LIMD2, CKS2, IFITM1, SH2D2A, DUSP1, GADD45B, ZNF683, TNFRSF1B, BTG2, PMAIP1, FLNA, RBM38, MT-ND3, IFITM2, SPSB3, YPEL3, ASCL2, AMD1, AHNAK, IER2, GABARAPL1, ABHD17A, TMEM259, ZBTB7A, HSPA8, NR4A2, NFKBIA, ARID5A, CITED2, MXD4, FYN, JUNB, SH2D1B, H1-10, FOSB, SYTL3, PABPN1, AKNA, PPP1R16B, ZFP36, CX3CR1, RAPGEF1, PPP1R15A, SRSF7, HSH2D, AOAH, HLA-DRB1, UBE2S, LYST, IFRD1, TNF, H1-4, XBP1, JUN, TUBB4B, CD74, DNAJA1, SRRM2, H2AX, MAPKAPK2, SLA2, FCER1G, GZMA, HOPX, WIPF1, PPP1R14B
Column: 41392_2025_2300_MOESM2_ESM.xlsx-LAG3-high-Tolerance_vs_Healthy

Genes (115): GZMA, ABHD17A, IGFBP7, ACTB, PLAC8, NFKBIA, CDK2AP2, CMIP, CD81, DNAJB6, HOPX, TPST2, ITGB7, BCL3, S100A11, PCBP2, CSK, RBM38, PLEK, DNAJB1, GBP1, LEPROTL1, AUTS2, CCL4, CXXC5, TBX21, TSPYL2, FGR, UCP2, MYBL1, FCGR3A, PRF1, TXNIP, SPN, BHLHE40, CD160, FCER1G, ANXA6, CCL3, TRAF3IP3, PSME2, CD3E, C1orf162, ASCL2, NR4A2, CORO1A, PFN1, PER1, FAM177A1, KLF2, ICAM2, LAIR1, TNFAIP3, CX3CR1, SLC7A5, JUN, ZFP36, CCL3L1, DDX39A, CYBA, IFNGR1, CEMIP2, TSC22D3, YPEL5, MT-ATP8, HSH2D, CLIC1, DUSP1, SPON2, NFKB1, CD69, ACTR3, JUND, RELB, KLF6, MYL12A, FCRL6, PTPN6, REL, PDE4D, SDCBP, DDIT3, CXCR4, RGS19, CSRNP1, ANXA2, TLN1, SRSF2, CISD3, PIK3R1, DENND2D, FOS, SPOCK2, GNAI2, RIPOR2, NKG7, SLA2, XBP1, AREG, GIMAP7, PIK3IP1, CCL4L2, TENT5C, RAC2, KRT86, GABARAPL1, IFITM3, CLEC2B, TAMALIN, H3-3B, SAMHD1, PPP1R15A, CCND3, SARAF, DUSP2
Column: 41392_2025_2300_MOESM2_ESM.xlsx-FCER1G-high-DHS_vs_Tolerance

Genes (160): SLC2A3, CSNK1G2, MARCKSL1, SYNE2, DNAJA1, SLFN5, TLN1, CTDNEP1, PIP4K2A, MYBL1, RPL36A, HNRNPA1, H1-4, SIPA1, PKN1, KIAA2013, CD69, CCNH, RPS29, DUSP1, TLE5, SBDS, MAP2K2, METRNL, FYN, RGS2, ABI3, ZFPM1, TAP1, EPSTI1, RGS1, NR4A2, H2AX, KMT2A, SRSF7, PTPN12, IRF7, RPL26, DIAPH1, DNAJB1, TSC22D3, IFI6, IFNG, STAT1, CAPNS1, NFKBIA, PTP4A1, ETS1, TYMP, IFIT3, JUND, PPP6R1, DDIT3, PABPN1, H3-3B, XCL2, TAF10, STK10, MXD4, BOD1L1, TXNIP, FOS, AMD1, ADAR, GBP5, IGF2R, PREX1, YPEL3, CLK1, TUBB4B, PTPRCAP, ISG20, AREG, TRIM22, XAF1, RPL17, CITED2, PTGDS, ABHD17A, RPS27, IQGAP2, OASL, RPL22L1, MT-ND3, EIF1, CCL4, TMEM259, GRK2, SRRM2, SH2D2A, MX2, PLSCR1, KLF13, TGFB1, GIMAP7, AHNAK, CSRNP1, DDX17, CKS2, CD81, H1-10, H1-3, DUS1L, IER5, RPL39, JUNB, ARHGAP30, GBP4, PRF1, CXXC5, FOSB, MYH9, ZBTB7A, PPP1R15A, EEF1G, PLEK, UBE2M, GADD45B, MYOM2, IRF1, BPTF, YPEL5, ADD1, PCBP2, HLA-F, CCL4L2, MX1, XCL1, CXCR4, SRSF2, FLNA, ZFP36, RNF213, KLF2, PMAIP1, KLF6, TENT5C, EFHD2, FTH1, ARL4C, AKT1, IFI44L, RPS3A, SSBP4, JUN, ISG15, IFRD1, ID1, SAMD9L, CTBP1, IER2, UBE2S, GNAS, SERTAD1, BTG2, LFNG, GNAI2, AKNA, CX3CR1, FMNL1
Column: 41392_2025_2300_MOESM2_ESM.xlsx-FCER1G-high-DHS_vs_healty

Genes (165): EPSTI1, NFKB2, UCP2, ARHGAP9, BCL3, IFITM2, GTF3C1, ISG20, IFNG, MT-ATP8, ARPC1B, METRNL, ANXA6, THEMIS2, NINJ1, LY6E, SQSTM1, IFRD1, DUSP1, PPP1R14B, RPS29, CD81, SPSB3, OAS1, SERTAD1, CXCR3, ACTB, ID1, RHOC, PTPRCAP, IFI6, HLA-A, TUBA1B, ACTG1, PKN1, MARCKSL1, ZBP1, PPP1R16B, FOS, IFI44L, FYN, FOSB, ARID5A, H1-10, EIF2AK2, HSP90AB1, S100A4, HOPX, RAC2, AKNA, MXD4, ACADVL, SYTL3, OASL, CALM1, ARL4C, NR4A2, ABHD17A, GADD45B, FLNA, NKG7, PTPN6, CKS2, ACTR3, PABPN1, GRK2, TRIM22, PTPRJ, LYST, LAIR1, TGFB1, MYOM2, MXRA7, SLA2, GZMA, RBM38, CD160, HIF1A, S100B, WIPF1, TRAPPC10, JUN, MYH9, ADAR, RNF166, SPON2, CCSER2, BTG2, PLEKHO1, CCL4L2, FTH1, XCL1, TMSB10, FMNL1, XAF1, EMP3, H1-4, TNFAIP3, ETS1, MX2, CMIP, FCER1G, AUTS2, SORL1, SPOCK2, XCL2, XBP1, HCST, NDUFB2, CD8A, TUBB4B, SMAP2, PLAC8, PLEKHA2, EIF4EBP1, PIK3IP1, DYNLL1, MAPKAPK2, CCL5, PPP1R15A, JUNB, C1orf162, PFN1, FCRL6, RELB, MX1, MAP2K3, DPP7, TNFRSF1B, AOAH, RAMP1, CITED2, IER2, IFIT3, CSNK1G2, TRABD, TAMALIN, TCIRG1, GABARAPL1, IRF7, SH2D2A, HSH2D, CX3CR1, UBE2S, ISG15, MT-ND3, H2AX, CORO1A, PLSCR1, PDCD4, ZFP36, CD69, JUND, TMEM259, ZBTB7A, FGR, YPEL3, SLC7A5, IFITM3, CCND3, CSNK1D, BRD4, MYL12A, SRRM2, IRF1
Column: 41392_2025_2300_MOESM2_ESM.xlsx-FCER1G-high-Tolerance_vs_Healthy

Genes (103): S100A11, PSMB10, NKG7, PER1, ZBP1, JUND, RBM38, OGA, IFITM3, PIK3R1, TYMP, RGS19, AKNA, CSNK1D, CLIC1, XBP1, DYNLL1, DDX6, PRF1, FCER1G, FGR, IFITM1, HBA2, PTPRE, DDX39A, SPOCK2, RAC2, KLF6, BST2, HSPA8, LY6E, PSME2, SPN, NDUFB2, ACTB, SLA2, CISD3, METRNL, LAG3, UCP2, PYCARD, ACTG1, EML4, RIPOR2, CX3CR1, SYTL3, CD81, FCGR3A, PTPN6, SLC7A5, KLF3, HOPX, ABRACL, TPST2, ICAM2, CD53, CD2, ACTR3, MYL12A, PSMB9, IGFBP7, AGTRAP, PLEK, CXCR4, RBM39, NR4A2, PIK3IP1, PLAAT4, GIMAP4, IFITM2, PPP1CA, GIMAP7, LTB, CCND3, IRF7, DENND2D, KDM2A, CORO1A, SPON2, HMGB2, ASCL2, CASP8, CDK2AP2, VAMP2, PDE4D, FCRL6, PPBP, PFN1, NFKB2, GZMA, TSC22D3, CTSC, RNF166, TNFAIP3, CLIC3, CCL4L2, PPP2R5C, CEMIP2, HBB, ISG15, PPP1R16B, MT2A, HLA-DRB5
Column: 41392_2025_2300_MOESM2_ESM.xlsx-MTRNR2L12-high-DHS_vs_Tolerance

Genes (154): SRSF2, RPL27A, AKNA, MYH9, SLC2A3, SRSF7, LIMD2, LTB, JUND, TGFB1, PABPN1, PRF1, DNAJB1, CD69, GNAS, CTBP1, MT-ND3, FOSB, SRSF3, UBE2M, ARHGAP45, TUBB4B, DUSP1, EFHD2, PSMB9, S1PR4, LAG3, GIMAP4, EIF4A2, IRF1, GIMAP7, TSC22D3, HLA-F, CSKMT, IFRD1, RPL27, APOBEC3G, CLK1, H3-3B, PLEK, YPEL3, GRK2, CLIC3, DNAJA1, JUN, ABHD17A, STK10, CORO1A, TNF, CSRNP1, OASL, FLNA, ARHGEF1, ARL4C, KLF6, TLN1, GNAI2, CXCR4, DDX17, ID1, BTG2, SLC38A2, ACAP1, RPL9, IER2, PSMB10, MX1, RHOB, BPTF, HBB, CCL4, RPL17, RPL23, RPL38, CITED2, ZAP70, S100A11, XCL2, IFNG, RPS10, RPL26, TBC1D10C, DDIT3, RPS27, HSP90AB1, TXNIP, PLEKHF1, RPS29, NR4A2, RPS3A, SPN, TLE4, H1-10, CCNH, SH2D2A, HBA2, CAPNS1, ISG20, PPP1R35, MYO1F, MYOM2, RASAL3, PKN1, HLA-DRB1, FBXW5, EIF1, AMD1, ARHGAP30, ABI3, GADD45B, ZFPM1, RGS1, RPL7, LY6E, ADAR, PMAIP1, BRD2, CKS2, TCIRG1, JUNB, TYMP, SBDS, YPEL5, NFKBIA, CX3CR1, ISG15, CD74, FOS, KIR3DL1, TAP1, ZFP36, PPP1R15A, HNRNPA1, GZMB, KLRB1, UBE2S, IRF7, MT-CO3, CD81, SERTAD1, DDX3X, CCL4L2, HSPA1B, METRNL, SELPLG, MXD4, H2AX, RNF213, IER5, KLF13, TUBA1B, TLE5, RGS2, SSBP4
Column: 41392_2025_2300_MOESM2_ESM.xlsx-MTRNR2L12-high-DHS_vs_healty

Genes (188): STK10, BRD4, SIPA1, DNAJA1, DENND3, EIF1, HSP90AB1, MAPKAPK2, MYO1F, KLF13, MXD4, TRABD, HSPA1A, MXRA7, SYTL3, ACTG1, GZMA, PTPRCAP, COL6A2, AUTS2, PCSK7, ILF3, RUNX3, TUBA1B, BPTF, PABPN1, ITGAL, RPS27, IFRD1, IER2, LLGL2, ARHGEF1, POLR2L, OSBPL7, GADD45B, CSNK1G2, TSEN54, PMAIP1, BOD1L1, SPSB3, HSPA8, KMT2A, TUBB4B, OGA, CD160, FYN, MYL12A, SPON2, RBM38, CKS2, MYOM2, SQSTM1, BTG2, MYO9B, NR4A2, ARHGAP9, PIK3IP1, MARCKSL1, HLA-A, UBE2S, H1-4, PDE3B, DUSP1, HSPA5, IFITM1, SYNE1, SH2D2A, NKG7, PPP1R15A, RHOT2, ACTB, H1-3, SLC7A5, CSNK1D, FAM53B, KIR3DL1, FMNL1, XCL1, PLEC, SNRNP200, ABHD17A, HSPA1B, H4C3, CSKMT, IRF1, TMEM259, NFKBIA, TLE4, GNAS, HLA-DRB1, LIMD2, CD53, CCL4, ZFPM1, EML4, TNFRSF1B, MT-ND3, PPP1R35, PPP1R16B, BCL9L, ZNF276, THEMIS2, ARHGAP4, BAZ2A, ZFP36, DDX39A, SKI, FLNA, PKN1, XCL2, BCL3, SLA2, TCIRG1, PLAC8, HECA, AKNA, ID1, FOS, ADAR, ETS1, CITED2, SRSF3, MT-CO3, ARL4C, CBX4, ZBP1, SERTAD1, CX3CR1, ARID5A, ATG2A, DNAJB1, EFHD2, SRRM2, FCER1G, RELB, RAC2, JUND, ATP5F1E, FOSB, YPEL3, TGFB1, ADGRE5, KLRB1, NFKB2, ZBTB7A, CMIP, CDV3, MYH9, TUBA1A, METRNL, GTF3C1, PER1, JUN, H1-10, HOPX, H2AX, ACADVL, RPS29, STAT3, ZAP70, S100B, CCND3, GRK2, RNF166, AGTRAP, SORL1, PSME4, CD69, HSH2D, PPP1R14B, AKT1, AMD1, PRPF8, RAPGEF1, SMAP2, DYNLL1, OASL, TLE5, IFNG, MAP2K3, SPOCK2, RGS2, ANKRD13D, TNF, IFITM3, AHNAK, IFITM2, JUNB
Column: 41392_2025_2300_MOESM2_ESM.xlsx-MTRNR2L12-high-Tolerance_vs_Healthy

Genes (99): FES, FOS, CDK2AP2, PPP1R14B, TPST2, DNAJB1, PPP2R5C, ACTR3, XCL1, TGFB1, TAMALIN, PSME2, GNLY, PIK3IP1, CLIC1, MT2A, RBM38, GABARAPL1, IGFBP4, GIMAP7, KLRD1, GZMB, C1orf162, HOPX, IFNG, CD38, LEPROTL1, IFITM3, TSC22D3, UCP2, IFNGR1, TRAF3IP3, ID2, SPOCK2, S100A6, VIM, LTB, JUN, PTPN6, RGCC, MT-ATP8, STAT1, CAPG, CCL5, IGFBP7, SAMHD1, GSN, NSMCE1, TAGLN2, PRF1, PIK3R1, ITGAX, MRPL10, SLC7A5, FGR, GIMAP4, TNFAIP3, CCND3, RIPOR2, METRNL, FAM177A1, PSMB10, CXXC5, N4BP3, CX3CR1, SPTSSB, DENND2D, HERPUD1, SPON2, ANXA6, KLRC1, CD53, PLEK, PSMB9, YPEL5, CORO1A, COTL1, NCAM1, PLAC8, SELL, LYAR, RAC2, SPN, GZMA, PLEKHO1, DYNLL1, CXCR4, MT-ND3, AUTS2, FCER1G, SBDS, KLF2, IL2RB, SLA2, KLF6, CEMIP2, GZMK, RNF166, EIF4EBP1
Column: 41392_2025_2300_MOESM2_ESM.xlsx-XCL1-2-high-DHS_vs_Tolerance

Genes (146): KLF6, GZMB, CKS2, HERPUD1, CEBPD, TNFAIP3, ISG15, GIMAP7, NR4A2, TCIRG1, CITED2, PCBP2, TXNIP, AKNA, TRIM22, FAM117A, SBDS, RPL22L1, SRSF2, PLAAT4, DNAAF2, JUN, NXT1, RPS29, MT2A, PABPN1, ZFP36, FYN, CLK1, AMD1, EEF1G, PKN1, ABHD17A, SRRM2, STAT1, TLN1, IGF2R, YPEL3, MSN, JUNB, MBD2, CX3CR1, H3-3B, GNAS, CLIC3, CXCR4, GNAI2, CCNL1, SRSF7, XCL1, IRF7, H1-3, CXXC5, HLA-F, SERTAD1, CTDNEP1, DUSP1, DNAJB1, YPEL5, ARHGAP30, KMT2A, IER5, AREG, RGS2, IFI6, DNAJA1, NME2, RPS3A, KLF13, H2AX, UBE2S, TSC22D3, MYBL1, BTG2, PTPRCAP, TLE5, ARL4A, PIP4K2A, FOS, MT-CO3, H1-10, PRF1, RPS27, PPP1R15A, DDIT3, SIPA1, EIF1, HSPA1B, SLFN5, PMAIP1, ARL4C, IFRD1, RNF213, FOSB, RPL26, TGFB1, ZAP70, IFNG, BST2, PTP4A1, FES, GIMAP4, NFKBIA, DDX17, FLNA, RGS1, EFHD2, IFI44L, TLE4, RPL17, ISG20, MAP2K2, GRK2, CCL4, CAPNS1, PLEK, GZMH, UBE2M, ATM, IER3, MYH9, OASL, RGCC, CSRNP1, SH2D2A, GADD45B, HSPE1, CD69, CRIP1, IER2, ID1, FTH1, BOD1L1, AOAH, MX1, ETS1, TAF10, BPTF, TENT5C, CD81, HSP90AB1, ZFPM1, TUBB4B, TUBA1A, CCNH, JUND
Column: 41392_2025_2300_MOESM2_ESM.xlsx-XCL1-2-high-DHS_vs_healty

Genes (131): NR4A2, ALOX5AP, ARID5A, HLA-DRB1, ZFP36, SELL, HLA-A, H2AX, CD69, JUN, SERTAD1, S100A6, FOSB, SPTSSB, VIM, BRD4, H1-4, IGFBP4, POLR2L, NFKBIA, ARL4A, UCP2, SLC7A5, TUBA1B, CIB1, AOAH, TUBB4B, CD8A, CXCR3, ACTB, MT-ND4L, MT-ND3, RNF166, METRNL, KIR2DL3, RPS29, DUSP1, PTPN6, GZMA, RBM38, FLNA, HLA-DPB1, SLA2, TUBA1A, PPP1R16B, IER2, PABPN1, DYNLL1, ID1, GPR183, C1orf162, SH2D2A, TAGLN2, AREG, TGFB1, PPP2R5C, MAPKAPK2, PIK3IP1, PTPRCAP, IFRD1, HOPX, CD81, GZMH, MXD4, FYN, MRPL10, TMEM259, OASL, ZBTB7A, CCL5, AUTS2, FGR, UBE2S, XCL1, DNAJA1, EFHD2, CAPG, PPP1R15A, ARPC1B, MYH9, GABARAPL1, SYNE1, H1-10, NME2, GNAS, PMAIP1, CSRNP1, TPST2, HSPA8, CSNK1G2, GZMK, EEF1G, PLEKHO1, SYNE2, PPP1R14B, XCL2, COTL1, GRK2, CRIP1, JUND, FTH1, HSP90AB1, MXRA7, CCND3, FCER1G, EIF4EBP1, TRABD, AKNA, CKS2, CCL4L2, MT-ATP8, SPOCK2, PKN1, IRF7, IFITM2, LTB, HSPA1B, YPEL3, CITED2, IFITM3, JUNB, LYAR, FOS, SORL1, SEPTIN9, RPL22L1, ABHD17A, SRRM2, PLAC8, GADD45B, BTG2
Column: 41392_2025_2300_MOESM2_ESM.xlsx-XCL1-2-high-Tolerance_vs_Healthy

Paper: PMC12182574
